Paper: PMC6488577 (part 4 of 5)
Gene lists read by software from the paper's tables and supplementary files (Rummagene). Names were converted to human gene symbols, whatever the organism studied; row order is not kept.

Column: 41598_2019_43010_MOESM2_ESM.xlsx-Proteingroups_METTL3-Gene_names
Caption: Dataset 1
Genes (2411): GANAB AIFM1 DLG3 RPL21 CDKN2AIP PCM1 ATIC ANXA5 OXA1L ACACA HDHD3 PDF GMPPA CDK5 LARS2 NUP88 NUMBL PLCB4 HSD17B4 PSMB2 PYGL RCOR1 ELOVL1 EXOSC10 DDX19A HSPD1 NDUFS1 ETFB HAUS4 CAMK2G POLD3 CCT5 MID1 NADK MCM4 TMSB10 ALKBH5 AKAP13 CREG1 FKBP1A PHF6 GATD3 PCLAF ATOX1 TMEM273 TBK1 TBC1D4 TRRAP SMC2 CDC25C TTC1 MAP3K15 TPM3 RCCD1 SSU72 RCL1 ZDHHC13 TUBB3 GTF2I PFN2 PRKAG1 PLBD2 ERCC6L ROBO1 DNAJA1 NSUN3 LRRFIP1 SLTM RPS6KA4 UMPS ESPL1 CTPS2 OSBPL10 HMOX2 WIZ PRPF18 PDIA3 DLG1 TRIM25 RBM4 PAWR GALK1 RAB34 CHCHD3 WDR55 COL5A1 GPKOW CAPG RPL34 SMC3 ATL3 AARS2 BAG4 UBAP2 NLE1 LRPAP1 SIVA1 TARS1 TOLLIP CSNK1E EFEMP1 CAMK2D DERA PHLDB1 MED12 XPOT UFM1 ERO1A CLTA THYN1 EYA4 PPIL4 CCS HPF1 AKR1B1 NUP155 PPIL1 FGF2 BRIP1 RAB21 RPS23 NUDT5 CSK AASDHPPT LAMP1 WDR70 ANAPC7 FPGT PSMC5 G3BP2 SFXN3 MAL2 PFDN2 TXLNG DSC3 PPP1R14B PLAGL2 ADK TARDBP ALDH1L2 PFDN1 CNN2 TSGA10IP TBL1XR1 OSTC TNPO1 NUDC PSMD3 COPS4 CNOT12 TXNRD1 GNPNAT1 ADA ZBED4 PRMT2IP DBR1 GGH PPME1 TYSND1 BAIAP2L1 PPIA SPTLC2 SNAPIN HEXIM1 PSMB1 EBP PITX1 LEMD3 CARMIL2 OTUD6B ATAD3A PCID2 PNN FEN1 ADAR MARK3 LEMD2 GLB1 SUMO1 DYNC1I2 SOAT1 QRICH1 GLO1 TUBB4A CAPNS2 KHDRBS1 KIF11 AFAP1 COX4I1 UQCRH PGRMC2 NF1 CAPRIN1 SPAST ASPH ALOX12B NEK9 TECR EPRS1 RPL35A TRIO RTF2 ADAM15 ILF2 HSF2 CEP55 HSPA4L SLIRP NSFL1C SPAG1 LETM1 RCN3 BOLA2 SEH1L DNAAF2 SORBS3 UBTF PSMB4 ALAD ACTR1A BAG5 HMMR PFKM TRMT1L MAVS EML3 TOMM34 KIF20A PARP4 TXLNA ANXA3 FAHD1 TBCA PSMD2 DCD FNDC3B CCAR2 MOB4 XRN2 HNRNPH3 ZNF281 RPL28 EXOSC7 CD2BP2 KIF15 HBS1L STRAP TUFT1 ARGLU1 S100A16 SNAP23 BAG2 ANKRD54 VARS1 OTULIN CRK EGFR EXOSC6 GEMIN5 EIF4A1 MYH11 CNP MISP OGT PRKCSH DDX21 MTSS2 RPS3A PDCL EDC3 TRAF3IP2 SLC10A5 CORO2A C1orf198 AP2A1 ABL2 POLR3E EMC2 EIF1AD SND1 ADSS2 PRKDC CCNT1 PTPN3 SYNCRIP TTC4 PCBP2 NQO1 VBP1 DDX1 AAMP RAB40C MTA2 PABPN1 CYC1 DLGAP5 RIPK2 CACYBP NCBP1 OBI1 TXNDC12 CBX3 DUSP12 SH3GLB2 RNF214 UGP2 KIAA1671 SAMM50 LRWD1 SRI MYPN MFN2 INPPL1 SEC24B PGLS PARG RPL15 PRPF40A RPF2 ARL15 PAM16 SIAH1 KIF4A WDR36 MRGBP ASCC3 NDUFAF4 LPP SLC38A2 UBE3A CACUL1 SF1 SHCBP1 SRRM1 POLR2E RRBP1 RPS27L KDM3A DDX54 LBR NSF PRPS2 LRRC40 PSMB6 CSRP2 PARL CSNK2A2 AURKA UAP1 MYOF CNOT10 NUMB VWA5A TRUB1 DSN1 AMMECR1 YTHDF2 NCOR2 PCDH17 TUBGCP3 MAPK1IP1L DHX9 TOE1 TMED10 NUDT4 POU2F1 FIGNL1 BST2 FAU MDN1 FPGS BCAS2 PSMC1 SLC25A12 FAM168B ARNT DNAJC13 IKBIP SBSN YTHDC2 RPS6 EIF2A SNRPD3 SLC1A5 GNL2 MYCBP2 NASP PLCB3 DCTN5 FERMT2 SUPT5H GSPT2 STAT3 RRP8 DCTN2 ERBIN KRT18 ACAT1 ABCB7 MTCL1 AKAP9 POLA2 AAR2 PRMT3 MANF CTSZ WDR75 PFKL PRORP RPLP1 CBR1 MPG SMARCC1 RACGAP1 RPS15 H1-5 SCRIB CHD1 RBBP7 GSDMA RPTOR SFPQ CSTF1 DSTN POLRMT PWP1 YWHAZ EPN1 DIDO1 AXL RANBP3 NHERF1 EIF4EBP2 AHNAK UCHL5 MRPL41 RECQL SOWAHC PPP1R35 ATRIP SLC25A1 DHX36 C1orf174 ZFR ELP3 BOLA1 LDLRAP1 MRE11 CFL1 CCN5 SELENBP1 NPEPL1 PTDSS1 RNPS1 ARFGAP3 SMOC1 SF3B6 ATP2C1 PAPSS2 ZRANB2 NDUFB4 HLTF ALG1 METTL2B KRT16 C2orf69 COQ3 SUCLG1 SPTBN1 BDH1 DAB2 GPD2 KRT24 IPO5 CDC6 SMNDC1 RPL11 STARD7 PYCR3 MDH2 NCAPH RPS27 RNF126 MAT2B RABEP1 TAF15 ANAPC1 STT3A NFKB1 PIGR AIP TSEN34 DDX3Y CD2AP LYAR SRSF1 CAPN2 NUDT8 PPP2CB ADSL DNAJB1 TARBP1 L2HGDH DNAJC7 EMD ATXN2 RAD51C ZC3HAV1L SPAG5 RBBP6 CSRP1 POLDIP2 MED14 ZC3H15 ASNS HNRNPUL1 RYR2 SUGT1 PSMF1 MSRB3 TWF1 PRPF8 EPN3 HPRT1 PNP DLGAP4 TKT CARHSP1 SSR3 LYRM7 RAB14 HSPB8 EFHD2 SFN AKR1A1 TRMT6 EDC4 COXFA4 HERC4 PSMD6 AAK1 RPS19 PPP5C DHCR7 NIBAN2 SMAP1 PDLIM1 KIN PRPF6 LAMC1 PITPNB KPNA3 CTSD FHL3 UBR7 ROCK2 DUSP16 LARP1 GNPDA2 PRKCI PDIA4 COPB2 HUWE1 CCN1 AP1S1 MAT2A CD320 RNMT CDCA5 PRAG1 SMC1A PSMD11 BCL2L12 FUS RNF213 S100A10 SNX5 LSM3 LAMA5 HRNR PTOV1 KRT7 INF2 GPX4 NDUFA8 SBDS MYH7B IPO4 HEATR1 AK2 DNAJB11 NCAPG2 CPT1A FLG ATP6V1H GSTP1 SART3 HNRNPH2 PRMT5 TLN1 PCIF1 OSGIN1 GRSF1 PRSS21 PRDX4 TMX1 TUSC1 NEK7 CERS2 WDR26 KIF26A ARHGDIA SON MGST3 NUFIP2 DDX24 FKBP4 PUS7 PBK PFAS TMPO WASF1 UCKL1 IDH3B DICER1 SKIC8 VDAC2 CD44 SFXN1 FBXO3 MCRIP2 SLC16A1 ZFC3H1 C12orf57 TXN HROB CIAO1 PIK3R2 PXDN DHX30 CNOT7 TARM1 CDC73 UPP1 CALML5 CSTA NAA38 STUB1 SKA1 NCCRP1 MRC2 FAM194C UBA2 PPP4R1 ENPP1 GEMIN2 DCAF7 RPS13 RAVER2 GTF3C4 CASP8 MOCS2 RBM42 BTF3 LAGE3 MAP4K4 INO80C ALDOC FABP5 LDHA FBXO30 BAG3 BTN2A1 THOC3 GTPBP1 PRPF4 MMS19 CCT4 RRM1 ATP13A1 PSMB3 P4HB CDC123 SEC22A USP40 PNPT1 PRPF31 MKI67 MITD1 DSG1 NADK2 FNTA KANK2 LANCL1 POP1 MCCC2 FLYWCH2 KRT9 HEXB HOXC10 LONP1 MRPL49 PTMS DDX41 TIMP2 SHMT1 PARS2 TRAFD1 IDH3A ALDH18A1 HSPH1 RDX SNRNP200 SMARCC2 CARS1 REPIN1 ZCCHC10 PSMD7 ETFA UQCRC2 KRT23 MRPL23 CFL2 MED20 LIMS1 PKN3 TIGAR PRKAA1 CCT2 VPS37B TP53BP1 HNRNPDL TPM1 PGD MROH2B ELP4 METTL2A ENY2 RPL37A SHC2 ZNF19 SRRT XRCC5 ANXA11 ATP5PF RPS11 PPAT CDK5RAP1 FNTB RNF7 RIF1 COPB1 TBCC PTPN11 XRN1 PITHD1 SLPI WFS1 NPTX1 RAD23B AK1 PPP2CA RPL18A SH3PXD2B ERAL1 HECTD1 ADAT2 CYFIP1 OGFR PSMD4 UBE2C MRGPRX3 SRPRB KPRP TOPBP1 CRKL UCK2 RBM25 RPS24 PLAA PTGES3 RNF113A MRNIP NUDT16L1 FKBP8 GATAD2A STK38 TUBA1B TRAF2 PDS5A USP48 FAR1 DYNC1LI2 DUSP3 ZC3H7B LANCL2 ACTBL2 DUT ARHGEF2 HSPA9 KLC2 CASK UBE2M NUP98 ERP29 KCTD6 MAST2 ZMPSTE24 TAF9 NRGN DNAJC10 MGA CDC42EP1 DDX20 SF3B5 TUFM MFAP1 C1orf52 MRPS5 DPF2 LARP7 RNH1 BZW2 MCM5 UBXN7 RHOT2 FLG2 NFATC3 UNC45A IDI1 WAPL AGPS SYAP1 EPB41L2 KBTBD4 TMA7 PDE3A FSCN1 NUBP1 TGM5 NARF PEPD NUP62 RO60 GMDS RPL23 MPND SLC25A5 EIF2S2 DBN1 DENND4C INTS11 APIP HGSNAT SF3A1 FANCD2 MYL6 RBM41 PHF10 PDIA6 TAP1 CNOT1 ESYT1 BLMH CCDC47 SEC13 IPPK ACTR3 SH3GL1 SHC1 RCC1 RPS18 SF3B1 NDUFB10 DPM3 NYAP2 SHTN1 SEC22B MOCOS EIF3D DBNL CSTB NONO RNF20 MALT1 RPL31 CIAO2B LYPLAL1 TMEM165 CARM1 RNPEP YWHAQ FKBP3 LSM12 RRP12 VCL DIS3 ASF1B IGF2R CUL4B MSN KNTC1 RELA MYOZ1 SNRPD2 CCND3 MAGED2 DNTTIP1 TFRC CDKAL1 EIF2AK2 SF3B3 SARS2 NSUN5 MRPL4 TBCB HSPA14 NARS1 DENR NPM1 ZNF618 RELB EMC7 ZFYVE16 GTF3C3 KIF22 MTAP RAB5C LPL ATP5F1D AP2M1 NUCLEOLIN NT5DC1 FRMD8 C8orf33 MARS2 FN3K KRT76 CRNN NSUN2 NCAPD3 NCOR1 CNPY2 PM20D2 IGF2BP1 ZFAND2B ME1 PEF1 CIAPIN1 TUBB8 DDX27 TFCP2 JUP CACTIN CENATAC NOLC1 ZNF598 RUFY3 CAPN1 REXO2 NUP133 SRP72 LARP4B MARCKS NECAP2 RTRAF KYNU WDR5 MFAP2 ACTR8 ADO CAPZA1 NDUFA9 PDE8B BLTP1 A2ML1 PSAT1 PSMB8 MAP4 USP15 FLII OSBPL11 LRRC1 S100A9 ESPN CCDC28B LSM14A CCDC6 AGRN NOL7 EIF5B USP10 TBC1D15 YBX1 PGAM5 EIF3L MYBBP1A SRPRA BABAM1 PAPSS1 MOCS3 TMEM109 YPEL5 RCC2 PIK3R4 SART1 MYDGF PIP CST6 RNF40 UBE2E1 GSR TCP1 TSLIG3A TCEA1 DNTTIP2 ARPC1B PFDN5 RPL8 TRMT112 RNF115 CKAP2 ELOC NOM1 TRMT10C KRT10 VAPB PRRC2A PDCD4 CORO1C SLURP1 TRIM28 FOXRED1 SNX6 SFXN4 RAB8A EEF1G SEC61A1 TRAF5 DSC1 POP7 CENPF NOTCH2 CANX WDR1 RPP21 AP3B1 DIP2B RPS28 EIF2D CUL4A TFB1M KIF2A TCOF1 KRT79 SSR4 C9orf78 RUVBL1 PHF3 FHOD1 RPL6 TCF12 HAL NME7 HEXA ENO1 CKAP4 SEC23IP CSNK1A1 MTG1 SERPINB7 MRPS17 HSD17B8 CHRAC1 TRMT2A ILK MYO3B FGF22 CDC42SE1 USP7 MAF1 BCCIP AHCY ALB DLST DECR2 TBL2 EPPK1 CAND1 GATAD2B ARPC2 TIMM50 RLIG1 RPS14 CAPZA2 POP4 LAMB3 RPL22 ATP6V1B2 MAP7 PNO1 ITPA SOCS1 DCAF11 MAP7D3 NR4A3 SREK1IP1 CEP170 H1-2 TUBD1 SLC25A11 SPATS2L TGFB1 THOC6 RTF1 PLEKHA2 USP8 POLR1B KIF2C SERPINA12 GAPVD1 PALLD IDH2 LASP1 XPA IPO7 EIF3K CPNE3 FTO UEVLD FAM120B AIMP1 ESS2 PPM1G VPS37C PABPC4 SMARCA4 MLH1 EIF2B3 NUP205 DUS3L GRN UBOX5 MND1 ELOB LYPLA1 ZAR1L TOR1AIP2 PHB1 RPS9 SPOUT1 KIF23 KLHL38 CEP44 JAGN1 UBA5 HSPA2 TDRD15 MZT2B AIMP2 UBA6 ARPC3 IKBKG MTMR2 PSMB7 HACL2 GGNBP2 GBE1 PFDN6 YWHAG PANX2 POLR1G SAMHD1 CCDC28A SKP1 MYBPHL FBL TMED9 XXYLT1 CTDP1 ANP32E TK1 PES1 OPA1 GFPT2 C1QBP CDNF CALD1 ARL1 ATP1A1 TRIM33 ABCF2 MVB12A TAF10 TTL DNPEP IL17RE CDV3 CPNE7 PSMC4 CNBP IDH1 PHB2 MKKS TGM1 CCNE2 G6PD ASPM ACSF3 NIT1 GRHPR ZNF81 INPP4A DIAPH3 CTU1 ARFIP2 TELO2 CKB GCAT NME1 STRN4 LGALS7 TXN2 RRP7A DNAJC9 HADHA LMNB1 RPL10 AKAP8L GNL3L TARS2 MEMO1 STAT1 GEMIN4 RUVBL2 POF1B BCLAF1 COPS3 KLHDC4 SLC22A24 SSB ARMCX3 RIMOC1 BKGD PRRC1 GALNT2 MAP4K5 TRIP12 LMF2 FTSJ3 HINT2 CLTC GDI2 PRKACA NES RPL10A NEDD1 DNAAF5 TCAF1 BUD23 SLC25A10 TPP1 CGA FDFT1 AURKB DDOST EMC10 SLC27A4 DHX29 ABCF1 RICTOR PRIM2 TOP2A NT5DC2 LGALS1 CPM GTSE1 DPM1 NFX1 DYNC1H1 SRGAP2 GSN CARD14 SNRPA1 DIMT1 MID1IP1 LENG9 SEC61B RPS7 ANP32A NAP1L4 ALDH9A1 NHERF2 GON7 CDK7 RPAP3 LIN7C FAF2 CRTC1 THRAP3 RBM28 OXNAD1 PSMA1 ASAH1 DAD1 IMMT RPS8 ACBD3 APOBEC3C RAN KPNA2 CAP1 SLC7A5 UBE2A PCMT1 PLPBP LMNB2 ZC3H6 RPS29 CLNS1A RAD50 SET RFC2 NDE1 SMARCE1 PSME4 ELAC2 PPT1 SSX2IP JPT1 FUBP1 UPF1 RUFY1 ERF ZC3HAV1 U2SURP HSDL2 BIRC6 TPI1 GRAMD2B BASP1 ANKRD17 CCT8 NPM3 CIT MAPKAPK2 ANP32B EGLN1 ASH2L PJA2 PHGDH MRPL44 BID IQGAP1 SPAG7 SLC16A7 BOD1L1 CHCHD1 CNOT2 PUS1 TMA16 DDX3X CRTC3 CCT7 CAMKK1 CALCOCO1 PCNP PAK1IP1 SDHA CHML KARS1 KRT8 LUC7L ACTN1 MMADHC ZNF467 PSMD1 DNAH7 CALR GPATCH8 PANK4 PRDX3 CAPZB GGCT PSME1 NUP153 EPS15L1 IRAK1 LARS1 PLK1 TMSB4X SRP14 CHORDC1 PSMC3 PKP1 PIH1D1 PRPSAP2 GOLGA2 CDKN2A SMC4 KTN1 MRPS23 SERPINB1 MAPRE1 VPS28 EEF1D IL18 SPDL1 MRPS22 REL SH3PXD2A KRT2 LMNA ATP5MG ETF1 ALYREF GOLGB1 CTNNA2 SAP30BP NUP93 USO1 TAB2 RCN2 LCMT2 ITGB1 QTRT2 NCAM2 RPA3 UBXN1 SNRPE VPS37A KSR1 PAPOLA SSRP1 CHMP1A RPS4X CYCS NUP188 KIF14 SLC7A6OS PSME3 RPS12 KATNAL2 SEC24A HCFC1 UBE2L3 STOML2 RPL38 RTCB PPIL2 KIFC1 XPO1 PFDN4 UQCRC1 MTCH2 TWF2 DKC1 CYB5R3 RPL9 CWF19L1 RPRD1B HNRNPL ERH PDE3B MTFR1 LDLR SCAMP3 USP24 TTC27 C8orf82 IRGQ SENP6 MCM2 WDHD1 HSPA5 RPS5 ARF4 ANKRD52 TRIR RPS21 STRN RNF25 MED4 ELP5 AZGP1 IFI16 GOLGA3 WDR77 MASTL TPP2 MAPK1 IQGAP3 PSPH MEPCE GOLGA4 PITX3 MRPL14 CELF1 ANXA1 CPS1 ECE1 GNB1L PLEKHA5 ATP5F1C NKAPL HLA-C TRIM32 NDUFA2 ATP5MK DIAPH1 UBE2T RFC4 MIA3 TDP2 ELF2 EEF1A2 C18orf21 OAT PAICS ELL ACAD9 FLAD1 BUB3 UBR5 PAK4 RPS6KB2 ACSL3 DEK EIF2B1 CNN3 HSPA1B ZC3H11A GADD45GIP1 HSPB1 PEX3 SPOP KMT2D AMPD2 BUB1B OSGEP GPSM1 RAB7A TALDO1 NDUFS2 NOSIP ZFAND3 XRCC6 GAR1 RPLP2 PHF5A FSTL1 CHMP2A APEH IRF2BP2 GPX1 NTMT1 LTA4H MTHFD1L TIPRL DDB1 EGFL7 PRCP LRSAM1 GCLC TENM2 EWSR1 DNPH1 CPPED1 PUF60 SLC25A3 BPNT1 CDK6 NCAPG PSMC6 UBAP1 PELP1 L3HYPDH SDF4 PAXX VCAN TEDC1 LRRC47 PSMD5 CS NFATC2IP PDHB MCM6 BRAT1 ACAT2 LRRC41 H1-10 YWHAH SKIC3 CSE1L TRMT1 MYH13 PACSIN3 MAGOHB EEF2K ESYT2 TPR TTF2 NAP1L1 NAB1 RPN1 NAXE CLU MRPS14 EEF2 PSME3IP1 ECM1 UTP20 NDUFV2 SF3A3 COX17 MTHFD1 CTNNA1 CCT3 SLC35E1 TTK YBX3 PPP2R2A TRIP13 STIP1 TTLL12 SPINK5 CWF19L2 DNAJB6 QTRT1 RBM17 LRPPRC RANBP1 KCTD3 FKBP11 CISD1 RPL17 THUMPD3 EDF1 ORC2 SCCPDH QPCT KLHDC8B TCEAL1 TXNDC17 KCTD5 SNX27 DOCK5 C1orf35 CCDC50 CAV1 XPO7 SNX1 TACC3 PRC1 LIMA1 RPL23A AAMDC NDUFA5 SRP9 CSNK1G3 PRDX6 RBBP4 TGOLN2 KNL1 CMTR1 FBXO22 GRB2 NDUFB5 GLRX5 POLDIP3 PSMA4 MACROH2A1 OTUD5 NCKAP1 CIAO3 PLP2 MTFR1L TRIM65 ECHS1 MACF1 SAMD11 RPL32 EXOSC1 SUPT16H COA4 ABCF3 NUP43 EXO1 PARK7 STT3B HDGF RAB3IL1 POLR2C FBXO5 PDCD5 CMBL LGALS3 SRP68 EIF4B SLC3A2 PRPF19 GDA NUP160 RPL5 UPF3B RCN1 POLD2 CARMIL1 EIF4E HNRNPH1 GPT CBL GBA1 CHEK1 ATG3 ATP5F1A CHAC2 LYSMD1 ADI1 CLIC1 ALDH16A1 CPSF1 C1orf122 ABI1 LCE6A HIP1R NENF MZT1 SMYD2 ACTG1 CALCOCO2 RAB5A RPS25 EBNA1BP2 EIF3I AMMECR1L ACP1 TOP1 PMPCA NAA10 CTNNB1 TEPSIN SPTBN2 GPRIN1 KLC4 NUSAP1 DLAT DCAF8 CHLSN HEATR3 CAVIN1 ABCB6 PSAPL1 SENP2 FSTL3 RBX1 SLC39A14 ROCK1 VDAC1 DLD BCKDHB RPAP2 CDH15 NDUFA10 AKT1S1 HNRNPA0 PCNA CKAP5 RRS1 METTL14 VIM NPEPPS CAMSAP1 TEX30 ALDH5A1 MPP1 DNMT1 CDC20 ATAD3B ABCE1 NUDCD1 SLBP YARS1 RPL36 PRDX2 RDH11 RTN3 PXN MRPL39 GIGYF2 SDHB NAT10 ALDH1B1 PISD SLC2A1 TYMS EIF5 HDAC10 NSMCE3 CHERP LYZ KRT80 FASTKD5 SMAD4 KDM1A TFB2M CHMP4B NCKAP5L ABCD3 DDX39B ANKLE2 APEX2 NAALADL1 GCLM FAM50A TRIM47 MNAT1 ARHGAP21 RBM3 MTREX U2AF2 TP53BP2 CLASP2 MTPAP RPS3 CDK2 COMT NDC1 FAM117B PDLIM7 PTPN12 GAPDH C19orf53 ERCC4 BANF1 ATXN2L TXNL1 OGA BCL3 GATM IFT74 NEMF GTPBP2 DHX15 COBL FIP1L1 ARG1 ID1 STMN2 PTBP1 IMPDH2 DCXR RAB12 PHAX PALM2AKAP2 CUL3 ANKRD39 XPO6 EEF1B2 PLAUR EIF4EBP1 RPS6KA3 WRNIP1 SERPINB12 NAA30 TCEAL4 PPP6C NR2C2AP TDP1 PSMC2 MADD MRPS12 DCTPP1 AKAP12 CIP2A CPSF2 CDC5L VRK2 FUBP3 ARL3 NEK6 RPL4 IGF2BP3 ARF5 PGM3 SERGEF TIMP1 AKIRIN2 TANC1 GFPT1 XIAP HNRNPA2B1 DNAJB12 PELO ZYX RBM14 PPA1 SIAH2 SNU13 GSPT1 IQSEC1 CCAR1 WNK1 POLA1 CAPNS1 MCM7 LAS1L USP9X DTYMK ASPRV1 NAE1 PDE12 DBI AFG3L2 FTSJ1 RNGTT PGK1 AFG2B TGFB1I1 METAP2 GMPS MSH2 CLPB COASY SIK2 NOP2 CCT6A SERPINH1 KLHDC3 RBM33 WAC PLRG1 TPT1 ATP5F1B GPATCH4 NCAPD2 DCUN1D5 ARAP1 PRKAR2A SPART FBXL18 TBL3 AHNAK2 TUBA4B ERLIN2 BLVRA NACC1 PSMA6 EIF2S1 KRT78 MED31 CTBP2 PDCD2L MSRB2 PAIP1 PPP2R1A ANXA6 CETN2 ELP2 RANGAP1 ERBB2 GART MRTFB BCAR3 PPDPF WDR4 UBAP2L COX5A RNF114 RPS27A CIRBP RANBP2 DMAC2 NOP16 NAA15 QKI HNRNPAB HSBP1 AARS1 SLC25A13 UBE2S SH3RF1 MIF POLR2A PEBP1 PSMG1 PLS3 TNRC6B DCK KRT13 CTSV WRAP73 NNT SH3BP4 IBA57 TCF25 HSPA8 PRDX5 MRPS11 TMT1B GBF1 MCTS1 CAST ADAM9 DFFA RPA1 NANP SRPK1 UHRF1 ELOA DDX59 RP9 PDAP1 CTPS1 GPI POLR2B USP19 TANGO6 SPCS2 RANBP9 PICALM EIF3J CMC4 TSR1 DNAJA3 RPL27 SPC24 SMURF2 EXOSC2 PTTG1 HNRNPD EPS8L2 SPR PHLDA2 FBXO21 COPA XPO5 DCTD TUBB6 MYH9 RIPK1 IRF3 PRKRA EIF6 STMN1 PIKFYVE TGM3 SETX SEC23B FADS1 CDK4 GOLPH3 EIF4A3 RFC3 THOP1 HMGB2 P4HA1 MRPS27 SGPL1 KRT3 LYPLA2 SFR1 EXOSC5 CHTOP FBXO31 CDK9 PABPC1 PRDX1 RMI2 DARS1 PRPSAP1 PRIM1 NAPRT RIN1 KIF26B RALY RAI1 DDX23 PSMA2 CASP14 TSN ATXN7L3B TSLIG3B ATP6V1A U2AF1 KPNA4 TCERG1 ANXA7 ACTN4 SDE2 MAP2K4 GSK3B EXOSC9 SLC25A22 S100A11 DYNLT5 KNSTRN RPL18 NDUFS7 NCDN CLTB GRB10 WFDC5 PPFIA1 RPL12 SACK1D ZNF346 RPL14 RSAD1 MMGT1 HAX1 TRIM26 QSER1 SMYD5 CDA NEU2 HAT1 OXSR1 TSEN54 RAVER1 ERP44 RNASE7 NABP2 ALDH7A1 RPUSD3 GIPC3 UBA1 ATG4B METTL3 RTN4 ZMYND8 NDUFS6 MTDH CAPN13 ZGPAT TSG101 DDX46 TOR1AIP1 SASS6 LENG1 GLRX MTMR1 SELENOM DPYSL3 ITPK1 TUBGCP2 UIMC1 PKP3 GAK WDR74 SP1 WASHC2A PAF1 USP11 KLK7 P3H2 FARSB LRRC59 LIMD1 WDR18 RPN2 GOPC PGM2 LTN1 USP5 TNFAIP3 PKN1 KPNB1 TRAP1 PSMB5 RNF135 FN3KRP RAB18 RAPH1 NR3C1 CLASP1 CASP9 PSMA5 IPO9 NSDHL SF3B4 GOLIM4 DOHH MCMBP LIMCH1 ESD GDPD3 MACROD1 ZNF609 C19orf25 PDHA1 DPYSL2 CAT PPIB WARS1 SOD1 RAE1 SEC16A TAGLN CAMSAP2 DNAJC21 RPL13 RABGGTB WDR54 LUC7L2 PARP1 TM9SF2 COPZ1 DNMBP PSMD9 PCBP1 DDX17 PCOLCE MED16 PGRMC1 ATXN10 YWHAB GGA2 NOP58 NUDT9 CPA4 SPRYD4 PSME2 HDLBP GLT8D1 EEA1 PIM2 MDH1 ACTR2 VDAC3 ALDOA FHL1 ATG7 NADSYN1 SPATS2 TAGLN2 YRDC UBR4 ARAF HINT1 CLUH NHS ASNSD1 METTL26 CISD2 SEC23A PFN1 SSBP1 COPE PRRC2C NOL3 GSTM3 SKA3 NFU1 MAML1 CRIP2 CPXCR1 FAM120A PA2G4 ELAVL1 NUDCD2 DROSHA SIRT5 BAG6 RPE VASP KPLCE SLK HSD17B10 TIMM13 HNRNPF NACA MPP7 SMTN HOOK3 GNL3 AMBRA1 MAP2K3 IGFBP7 POLD1 CCDC124 PLIN3 ARPC1A POLR1C RACK1 PUM1 PTRH1 DRG1 PAFAH1B2 SNRNP70 FBLIM1 SNX2 RPS20 NRDC BCAP31 PSMA3 ECHDC1 ALOXE3 HSP90AB1 GEMIN6 KRT6C TUT4 KHSRP SRSF7 PPP1R12A SPTLC1 ARFGAP1 FASN STAMBP RPIA TMEM209 TRMT61B MARCKSL1 BUB1 FDPS RBM22 RPL24 SNW1 CBR4 ABRACL ECH1 PLD3 VPS13D BAX KRT1 RASA3 PCDH19 DGKD ACOT7 RPL30 RPS16 SCOC RPL19 EXOSC4 ATP5PO CNDP2 EIF3F AKAP1 CPSF6 FASTKD3 PFKFB3 NFKB2 YOD1 ANKRD16 FXR1 NR2F2 BOP1 PSMC3IP ANLN CENPM ILF3 FH SNX4 PREP RECQL4 PDCD6 EMC1 RC3H1 DNAJC2 LDHB HDAC2 KLK5 ISCA2 CC2D1A GNPDA1 FANCI MRTO4 DNAJA2 UBL4A NFIC RPP30 LSM14B CDC42 AZIN1 DAXX PTPN23 PARN RARS1 KRT14 SNRPF SEC63 TCP11L1 CALU SRP19 PSMD14 PTPN1 RBM26 TES TPM4 RPL29 CHD6 ATP2A2 GAA HMGCS1 KRT5 TUBA4A FBN1 ENAH DIABLO GLUD1 APEX1 LAMB1 LSM2 TSLIG3C CAD SEC24C DTL SMCHD1 ERC1 MLF2 HSPBP1

Column: 41598_2019_43010_MOESM2_ESM.xlsx-Proteingroups_METTL9NE-Gene_names
Caption: Dataset 1
Genes (2029): YBX3 POLR1D SMC1B ASB3 KIF14 AKAP12 DSC1 DDX55 ZNF148 TET1 RBM28 LGMN NKX2-5 CUX1 GAR1 ATIC MAP7D3 CHPF2 TSLIG3A MGAT1 DUSP11 HNRNPH1 C1orf174 PLAUR URB1 KPLCE AMFR CLK1 RAN SIX1 ACTR2 GNL2 IRAG2 NXF1 RCN1 EPB41L2 TAF5L ATAD5 OS9 DNTTIP2 TBL3 MAP2K3 WDR18 PAICS NOL10 PTCD3 CPS1 ZBTB40 HNRNPD PIEZO2 BCCIP RETSAT SPATS2L HYOU1 BAG6 IFT46 CCDC86 KRT16 ZNF224 BZW2 CLN6 RBM22 ARL1 BCL7C SLC39A7 GCHFR TMPO GNB1L GTF3C4 ATOX1 ALKBH5 TTF1 ZBED1 DDOST WDR36 IRF2BP2 RPN1 PLCB4 ZNF384 ABCF2 BUD31 COX4I1 TADA1 POLR1C GDI2 PRKAA1 TCF12 NUFIP2 HSPB1 NUP188 PRDX1 RACGAP1 PRPSAP1 TAF7L ANKRD11 SIX4 HNRNPK SPEN SETX RTRAF PAF1 OSBPL10 TIMM50 EIF2AK2 ESCO2 GGCT KTN1 SORT1 DDX23 WDR76 GPX4 RAB2A SEC13 KRT10 CDA GTF2IRD1 PFKM CNN2 RRP12 HNRNPDL EWSR1 NDUFS2 MFAP1 ZMYM4 UHRF2 PPP2R1A GRAP ZGPAT PABPC4 RMI1 STAT3 ARL6IP6 DAD1 LRP12 ZCCHC10 PACSIN3 RABL3 AZGP1 SEC24C CANX TMEM41B TAF9B XRCC5 UCHL5 MAK16 S100A10 TGIF1 SPTBN1 NUP43 RAD18 MED1 PFN2 GPR142 SOX13 ISG20L2 COL1A1 CHAF1A TONSL ZNF592 TXN BTF3 VRK3 IPO5 RBM15 PSMD3 PA2G4 RPS23 FIP1L1 GPD2 ERP44 PRDX6 SEC61B SARAF UIMC1 LSM2 FADS3 MTPAP ZMYM3 NAT10 NAB1 HIP1 HRNR PRDX5 UBE2S ALDH7A1 PSMC1 SNAP29 VRK2 WDR43 NONO SMNDC1 PHF3 DIAPH3 MTCH2 MEAF6 IGF2BP3 SSR1 TNRC18 U2SURP RSBN1L CXCR4 GTPBP2 NAP1L1 MSL1 MTHFD2 SF3A1 ACTBL2 MGST3 RNPC3 MRPS23 CNP RPL32 SUGT1 CCT6A ATP1B1 NCLN RBBP7 POLR2B TPR ADAM10 MYBBP1A PFKP RPL8 SYNPO WDR75 MRPS12 MYL6 MAN2A1 ATF7 ZNF8 TMEM106B SRSF1 CDK12 DHX15 RRBP1 PGK1 PTDSS1 CHD9 GOSR1 RPS4X PCNA FANCM TMA16 ANP32E EIF4A3 LIX1 RPL12 FOXL2 HNRNPA3 RPL22 KLF4 SND1 CDC40 KLF16 DDX56 BUB3 STT3A BABAM1 PRDX2 CBX8 TAF5 SENP6 MRPL27 RHOF SSRP1 MDC1 CCAR1 HSPA9 UTP14A UQCRH DHX30 MAPK1IP1L MRPL37 SLPI EXOSC1 ZNF609 U2AF2 PDCD6 VEZF1 SMARCA4 THEM6 EXOSC2 TMEM9 TRABD2A CWC15 GATAD2A POLDIP3 PINX1 RAD21 SMU1 PDIA6 HDLBP ING1 RCC2 SRSF8 MSL2 EIF4A1 CDK9 FN3K ATR GLRX NAALAD2 KIF23 CYP51A1 DDX46 ZRANB2 PLD3 KRT2 PSMD11 MRPL3 PSD4 AIMP1 SAP130 NUP133 ZFP64 UBE2L3 EEF1D BRD7 TICRR CRKL TOE1 CBFB KMT2A POGZ FAM120A CCDC59 NPM3 KANSL2 ATP5F1C MARK3 AURKB JAG2 SUDS3 KLHDC8B PPP1CA HERC1 NFIX RPS14 RPP40 EXT2 RBM14 HSPA8 DNAJB14 PARS2 SLIRP CHRNA9 COL8A1 DPP9 SURF4 NUP62 SNRPD1 CCDC77 PRPF19 URB2 PTRH2 CHP1 CBX3 CALD1 ALDOA IMP3 GPRASP2 LARP4 RPL29 STRAP ZNF639 KANSL1 DDX54 SNRPD2 SUPT5H NUSAP1 KIAA1671 HSP90AB1 COIL HPRT1 UBR3 HSD17B10 GOLGA2 MORF4L2 PRPF38B CENPF DECR2 ECT2 HNRNPA2B1 NFKB1 HLA-A PCID2 PDE6C MRPL49 RNF126 TNNI1 RNF114 DMGDH REXO4 NACA NCAPG ABCD3 FN3KRP OPA1 QPCTL GFPT1 CEP170 RPS29 DHX36 TET3 SETD1A SPCS2 ANAPC7 MCM2 RIOX1 KPNB1 LUC7L CACNA1S MRPL1 ST7 KIF2C CHD4 MCM6 ADGRG6 HMOX2 KRT13 HNRNPA0 RFC1 HSPA2 SNRPE GNG12 CAPZB NOP10 PCMT1 DNAJA3 RTN4 ASH1L ATP5F1A MBD3 KRT6A MACROH2A1 CENATAC XXYLT1 S100A9 FAM20B SLC67A2 PIGK SIX2 CPNE3 SGF29 WDR5 PIP LIN7C CBX5 NUP153 SGCB SF3A3 TMED10 SEC22B HNRNPF HOXD4 QSOX2 SHPRH SLC25A5 CLGN CERS2 MAPKAPK5 DEK FNDC3A RUFY3 CCDC152 TGM1 SMC3 NAP1L4 GNL3L RSAD1 DDX17 NIPBL TFAM MCM5 WDR25 P4HB CMTR1 CPSF3 ZC3H11A PDE3A FLOT1 RCL1 DSTN GPX8 FANCD2 TASOR2 CERS1 ZRANB1 GTPBP4 RPP30 CTCF DSG2 LMF2 ANAPC2 MYPN RPL6 ADAM15 SNRPC SRPRB SEL1L VARS1 PARP1 BMS1 CALU ZNF35 FASTKD3 PHF14 USP39 KANSL3 YBX1 PCBP1 GSTP1 PDS5A ICE1 VKORC1L1 MAT2B CD2BP2 DIDO1 FRY OGT ATAD3A CSNK1D CREM KRT85 EEF1G CHEK1 NFU1 PHF6 VDAC2 TMEM165 MTA2 POLR2A RPS9 KMT2B TFPI2 LRRC1 TRABD SMG1 HINT1 RBM34 ATP5F1D SLC30A7 SLC39A11 DNAJA2 TM9SF4 TERF1 GEMIN5 BASP1 YWHAG SKIC8 CUL4A RPL17 ORC2 TAGLN2 MRPL4 CGGBP1 ZNF260 PARP2 LAMP3 MRPL38 ZNF229 ZNF579 TRIM27 CDS2 CACYBP ZC3HAV1 RAD50 MPHOSPH10 SON DPF2 YTHDC1 EXOSC10 COL5A1 FHL3 ARB2A ERGIC2 CUL3 HDAC3 CCT5 ZNF121 PRR12 DKC1 TEX10 YIF1A EXOSC5 SYNCRIP HNRNPH3 CDK2 GATAD1 TCF20 ALKBH2 TEDC1 HEXIM1 RPL18A MAZ PDE12 LRRC72 FSCN1 SMOC1 VKORC1 DYNC1H1 PALLD LLPH PHC3 FXR2 DNAJC11 HDAC2 SH3BP4 CCNT1 PSMD14 PPIL4 BANF1 POLR2K STOM RDH11 DSC3 MED4 RBM19 MRPS27 SMARCD1 TUBGCP3 NUP107 AQR POLR1A CCT3 ZCCHC8 TMEM209 SNW1 SMAP1 KDM4D SNRPD3 ISY1 MRPS11 ZCCHC7 POLR1H DDX21 SF3A2 RPLP1 TOP1 CD44 G3BP2 CALML5 KIF9 NTMT1 ANKLE2 ECEL1 RPS18 NOP58 TOPBP1 MFF NOC3L NUP210 CDKN2AIP PPFIA4 ALDH18A1 SRBD1 SLC12A2 UTP20 CAPRIN1 ZNF629 RPL10A POP5 CYBA DGKK WDR1 PSMD4 TSLIG3B CYCS PITPNB HMGA1 DBN1 TFIP11 ZNF593 FAR1 CTNNB1 EXOSC9 RAI14 GPAA1 ARFGAP3 LTF FNBP4 SUMO1 CHMP1A FGF2 MTREX ERGIC1 MRPL17 NCAPD3 NUP88 KIN NOL6 DAP3 AGPAT1 RPL14 FBL C1orf35 FASN PLOD1 YTHDF2 KRTAP13-2 NOP16 UTP3 TUFM ZNF512B PPP1CB PRPF31 ATRX KRT76 PHB2 PES1 SLC39A14 RPL5 FDFT1 UTP18 ZNF22 AKAP17A GSK3B RBM42 TENT4B FLYWCH2 LMAN1 XPC VPS28 PNPLA6 TAF10 PARK7 SSR4 SNRNP200 CHTOP ZKSCAN4 CORO1C FAM120B HAL ITPR1 WDR74 RPL15 TRPC5 CAAP1 PAX6 GPATCH4 NETO2 GOLGA4 MRPL30 DPM1 NUP160 TRAM1 PIAS4 MSRB2 TCOF1 SURF6 RPS28 SLC25A22 SREK1IP1 CCT2 ARMCX2 MACROD1 TSC2 SRRM1 SHC1 TBL1XR1 FABP5 LENG9 CSRP2 ZNF618 NUCLEOLIN SCO1 PWP1 RPS21 RBM8A TCEANC2 AIP PHF5A CCDC137 MEN1 PPP1R12A RRP8 TAF9 RREB1 ALYREF EIF3I TADA3 COPB1 PGRMC1 DAXX ZBTB7C ASNS ATRIP CNTNAP1 HLTF RBM12B CSTF3 UBR5 CAV1 MUS81 EXO1 MALRD1 PTRH1 CCDC158 RANBP1 CACNB2 SETD2 ZNF106 RBM3 IPO7 FANCI PRPF40A GRAMD2B SLC25A13 KAT7 SPATS2 RPN2 NPM1 NOL7 TP53BP1 CAT IGFBP7 TBX3 PCOLCE GAB1 PHF8 TRPS1 UBP1 RIOX2 DSN1 CYB5R3 LRRC9 DMAP1 TADA2B SMURF2 DNTTIP1 SRP14 KRT80 NUDT21 JUNB TMEM161A NSUN5 RFC2 GTF3C3 LYZ NES ODF2 ARHGAP11A CAVIN1 AKAP7 CHERP SOAT1 ATP9A ESYT2 THOC7 KRR1 ZBTB35 SLU7 GRB2 PPP1CC KIF18B CD320 POLR1F ARID1A DHX8 EIF6 ZNF740 C19orf53 RPL37A KRT6B HUWE1 RPS13 RPL28 CLPTM1L RUVBL2 TRIR NR2F6 DNAJB2 DDX42 KRT15 PRP4K HOXC10 SNRPB2 DDX24 BBX MED8 NOSIP ITGAV PSMC3IP BRCA1 PSMD1 CCT8 SCML2 SFN RPS12 MZT1 THOC6 MYNN PSMA6 MRPS5 CSNK2A2 ESYT1 NFIA FLG ZSWIM8 PDCD11 THRAP3 RPL10 HNRNPM POP4 SKA1 MPHOSPH8 SMARCD2 UBAP2L RAB1B HDAC1 MAT2A CLU UXS1 CTSD MISP SLTM ASPH CHD1 ABCF1 SIRT7 TASOR PRPF6 RRP1B SMARCC2 EIF5B NCCRP1 SF3B1 LTN1 ZFP37 SINHCAF PSMC3 IMPDH2 LY6K KRT23 HDGF ABHD16A KDM1B WAPL PIN1 DHCR7 TAF15 NFIC ARPC2 THOC5 DCAF7 USP7 MLH1 FBXO11 PHF12 SGPL1 TRIM26 TIMM13 NBN JUND MORC3 TUBGCP2 ZFYVE9 RPRD1B SYF2 JMJD1C CDC42EP1 WDR82 DHX37 KRT19 NPC1 AIMP2 TBL2 PRKDC TUBB8 SLC27A4 GAS2L1 SPTY2D1 IBA57 SLC7A5 NTHL1 TUBB6 ZNF644 STT3B KPNA4 XIRP2 TPT1 RSRC1 KRT31 SLC25A3 CEBPZ MRPL22 ADAR ATP1B3 RHOT2 TMEM109 PPIL1 EZR NFX1 SLX4 NFATC3 CIRBP CAPZA1 MRTO4 LARP1 MAGOHB MORF4L1 CSF2RB LIMS1 RMP64 CDC5L LETM1 DLD TAP1 RFC4 TRMT112 HNRNPL ZNF217 IQGAP1 SAMD1 LIMCH1 SMARCB1 ZZZ3 MCM4 NDUFB10 ABCD1 TAF8 VRK1 FLG2 RBX1 SPRR1B POLR2H FAM234A RPL13 ACAT1 YWHAB AKAP8L COXFA4 SENP1 RBM5 TUBA4A RANBP2 RNF40 C1QBP ERH ATP5PO CCDC12 SH3GL1 KDM2A CLK3 RPP25 LRPPRC SLC30A1 KLF8 RPS19BP1 ZNF655 UBA6 LRRC59 EXOSC3 RTN3 USP10 ARF4 PHLDB2 SNRPA ERLEC1 SLC16A1 EIF3F RPS8 CTBP2 SRSF7 ZSCAN12 ZC3H13 SF1 NLE1 CARS1 KRT7 DNAJB6 TMEM131L PSMC5 CCNK RPUSD3 PIGT NFRKB FAM216A NUP98 WDR83 RBM26 RPS24 BAP1 NOP53 COX17 RBM33 DDX51 RPS7 ZCCHC17 BAZ1A MRPS17 NOC2L RNPS1 LGALS3 RPL36 L3MBTL3 STAB2 PSMB5 YWHAQ HSD17B12 HMGN1 TRIM33 SENP2 RBMX2 PREB RAB7A MDH2 DHX33 GSPT2 MRPL23 SSB FUBP1 PPHLN1 INO80D LONP1 BAIAP2L1 ASH2L AAAS ERBB2 UBE2I DDX39B MRPS9 AGPAT2 BARD1 BST2 KRT14 SIRT6 SDF4 PKP3 MAP4 ELOC C12orf43 GMPS ATP5F1B ZC3H3 TRIB3 ETF1 MDN1 MRPS16 ZDHHC17 RPL35A KRT3 MRPL39 EIF2S1 DOCK11 UBAP2 ACTR3 RMI2 DNAH12 PPP2CB PUF60 PHF10 HNRNPAB DNAJC2 CTPS1 ABCC5 TCP1 MRPL15 HACD3 EPC1 BLMH NCSTN RPL38 SRP68 MAP7 DENR CDC27 RNF20 SART1 CSTF1 NOC4L RPL30 HSPD1 AGAP3 MRPL11 ZC3H14 HP1BP3 KLHL12 PPIG MLF2 CKAP4 RPL27 SSBP1 FADS1 ERAL1 GEMIN4 HACL2 LEMD2 C12orf42 CIZ1 TGM3 NUP85 ETFA USP40 ENAM CDYL SIN3A RBM17 CNNM4 PDLIM7 CLIC1 HOXC11 CDC73 SF3B3 SRP19 SCAMP3 LEMD3 SNRPF YARS1 ZNF664 SCFD1 RCN3 CTR9 OCM CKAP5 TAF4 CKB GSR CSNK1E ATP13A1 TUBB4A SAFB CDK6 BRD8 MRPL44 YIF1B APOBEC3C YIPF6 ZFR GSDMA CWF19L2 CNBP KNOP1 ECM1 YIPF5 ALG9 BPTF NSD3 RBPJ ESPN RBM25 XPO1 RUNX3 FOXF1 LMNA RPS16 MACF1 NR4A2 FBXO38 SF3B6 FTSJ3 RPL19 TECR DDX52 SMCHD1 LGALS7 CPSF7 ADAM9 ERF HELLS RFX1 SLC35E1 LSM4 GTF3C2 CTNNA1 ARNT TFRC S100A6 VIRMA NCBP1 AMMECR1 ABHD12 PNN LMAN2 LAS1L ATP1A1 SUMO2 PRPF8 NR2F2 VAPB EZH2 SMARCD3 FLYWCH1 DRG1 RPS6 NPAT RAB18 XRN2 PPP2R2A TEX30 CDC20 LEO1 CHD3 SHCBP1 ZNF787 AP2A2 TAF7 PATZ1 GRSF1 KIF4A TUBA1B NFIB HADHA THAP11 RAB21 CEP55 YME1L1 RECQL CPSF6 RPL9 BOD1L1 DDX27 ZNF146 LCLAT1 RPS25 RUNX1 NOP56 MRPL50 TBC1D30 PRC1 METTL9 ITPRIP CHRAC1 POLDIP2 DMBT1 NKAPL FLOT2 ACSL3 MAGT1 SKP1 KRT33B CHPT1 KRT9 LENG8 NR2F1 SF3B4 AHNAK PCNX3 GTPBP1 TARS1 ATP11A COPB2 RNF5 CAD ATP2C1 DUT SRP72 RPS3A SUPT3H ZNF346 S100A11 XRCC6 RRP9 RTF2 ZBED4 ZNF746 MEPCE HNRNPC SLC3A2 SKIL SUPT6H PAK1IP1 SMARCA5 SAP18 CCT7 SDHA SERPINB12 FIZ1 AHDC1 RUSF1 EMC7 YWHAZ ORC3 SMARCE1 RPS20 UTS2 ZC3H18 KPNA2 CSE1L NOB1 SBSN SNRPG DNAJA1 SAP30BP BOLA2 FEN1 POLR2E TPI1 PABPN1 EXOSC7 MRGBP DLGAP5 CHAF1B MED31 PBXIP1 ZKSCAN8 ACBD3 PFN1 CYC1 KIFC1 SUGP2 FAU BOP1 ACTN4 EBP MELK FKBP3 FBLL1 THOC1 GTF3C5 POLR1E TARDBP LAMA5 IMMT CARHSP1 CAPZA2 NHP2 FBXW10 ZBTB9 SAP30 VAMP5 SSU72 DNAJC10 RAB8A SUPT7L PLEKHA2 SMARCA2 HSPA1B CENPV AURKA SYNE1 ECH1 SRRT LPL PWP2 LMNB2 DNAJC13 NUP205 USP36 LANCL1 TXNL1 PCBP2 RRM1 RUVBL1 RNMT DIMT1 C2CD3 FAF2 MARS2 TKT HMGB1 HNRNPH2 PUM1 ITGB1 GCLM SCRIB SLC7A1 CYFIP1 PSME3 RRP7A PARN ZMPSTE24 PPAN RRP1 SLC35B2 MRPS31 MRE11 SRP54 DNAJB11 CELF1 MRPS22 RMDN3 PRDX3 POLR1G CDC16 ALPL LIMA1 SFPQ AFG2A PRPF38A SDAD1 SACM1L MOCOS RNF169 MSH2 DCAF11 TCERG1 RTCB ESPL1 TMEM106C CREB1 NR4A3 TAF2 POLRMT EPRS1 LGALS1 GPATCH8 PAXX KMT2D UGGT1 SLC25A11 PKP1 LUZP1 GTF2I BRCC3 P4HA1 ALG3 TOR1A RAB29 ZSCAN26 ANP32B ELF2 GCAT BUD23 AHCTF1 SMARCA1 PRPF3 RPF2 AK2 KHSRP ZNF768 MPHOSPH6 OR4F17 FOXF2 PEF1 MRPL43 WDR46 ANXA6 TOP2B INO80 PPIB SLC30A6 MCRS1 NABP2 CSTB CPSF4 LMNB1 CATSPER3 DHX16 PELP1 KRT78 MED20 SLC30A4 H1-2 KIF20A PTBP3 EYA4 PRSS56 DCD MEMO1 PALM2AKAP2 WAC H1-5 COPA KIF22 ARID2 DDX18 THOC3 THYN1 SCARA3 LRWD1 MICU2 TFB1M PITHD1 RPL21 TRRAP SUPT16H NCBP3 SPTBN2 GNL3 LIX1L CCAR2 AFG3L2 POLR3H NIP7 SNRPA1 SRFBP1 GAPDH EEF2 CPSF1 CCT4 POF1B RPL7L1 RPL36AL TRIM25 ILF2 RP9 FBXO28 CHD8 RAB14 PHF20 TOMM40 PDIA3 PDIA4 USP48 SMC4 PTCH1 KDM1A KLF5 SENP5 SMC2 RING1 COPE ACTR8 CRMP1 MECP2 WDR33 CHORDC1 BAZ1B SNU13 XPA ATXN7L2 RAVER1 PSIP1 MSRB3 TMX3 DHX9 ATP2A2 PDHA1 DIS3 FKBP11 SPIN1 TMED9 SCCPDH TTK NCOA5 UHRF1 SPRYD3 CBLL1 KRT8 FARSB MSL3 MTHFD1L BAG2 CBX4 RPL34 QSER1 TM9SF2 PRPF4 CDC23 PRSS21 OSGEP TRIP12 BLM NGDN ATP6AP2 H1-10 CNN3 EMD SLC27A3 IGF2BP1 ZBTB7A PFAS ACTR5 DPPA4 PSMD7 KPRP DDX39A ARGLU1 TMEM201 SIN3B RSL24D1 EGFR HIGD1A EEF1A2 TFB2M HADHB EP400 CREB3L2 B3GAT3 CPT1A MRFAP1 KDM7A HAX1 BEND3 ZC3H15 SLC25A10 VPS37B DSG1 PTPN11 HTATSF1 ERCC2 MBD4 KRT18 DDB1 PCLAF LIG3 TFCP2 NOP2 PUM3 RPL23 RALY BCAS2 FHL1 PSMC4 NUP50 MRPL14 ZNF326 RPS5 KARS1 RPL4 INO80B SNRNP70 TRIP13 ATXN2L SLC39A9 BCAR3 PTGES3 RACK1 CBX1 TRMT1L KRT6C ZNF48 ELOVL5 PALB2 ZC3HAV1L DNAJB12 LMO7 RSBN1 DNAJC9 MRPS2 KIF2A GART PROSER1 EMC1 FOXC2 ELAVL1 CASP14 RRP15 WDR3 GTSE1 GALNT2 NCAPG2 KAT8 ZKSCAN1 YEATS2 RBM15B SRSF10 ALG1 YRDC PLS3 CMAS RAD23B EIF2S2 NUDT16L1 RAE1 TNPO1 PNO1 STRBP CLTC PTBP1 MCTS1 SRSF9 SNX24 FYTTD1 PITX1 TIMM8B RPS11 PPA1 NOP14 LARP7 PPIL2 HMGB2 RPL31 C8orf33 HSPA5 DEMA1 CRNN SERPINB3 GANAB ATL3 NEDD1 ZNF318 KRT1 RFC3 SLC39A10 LSM12 CDK13 SRPRA ASAH2B RNF170 AATF KRI1 RCOR1 UQCRC1 CPSF2 CDC6 HIRA LDHB RBBP6 ZNF24 NOM1 BET1 RNGTT ZBTB1 CFL1 RCN2 SLC25A6 PGAM5 RPS3 RSL1D1 KLHL7 DNMT1 ALKBH4 HLA-C SRSF6 KHDRBS1 CALR PSMC2 PLPBP NIFK VIM CPNE7 MRPS34 SDCBP THOC2 SEC63 HMG20A MYH9 ST18 WIZ ZNF207 ATP13A3 CDKN2A PDE3B B3GALT6 RPS19 NDC1 MRPS7 TOR1AIP1 RNH1 EED RPLP2 BLTP2 GTF3C6 SCD EPPK1 LPCAT2 DDX10 ABI1 ENO1 CCPG1 ALB FUBP3 ZNF281 C18orf21 DDX31 MKI67 PDS5B RANGAP1 CDKAL1 TFAP4 CHD7 EBNA1BP2 CFAP45 GSPT1 CHAMP1 CSTA PTPN1 HNRNPUL1 EHMT1 ADGRG1 ZNF845 JUP RPS15 ZFC3H1 TK1 PPIH ANLN NUP93 FKBP8 CSRP1 AHNAK2 XPO5 LAMB1 YEATS4 TOP2A LYPLA2 VDAC1 NKAP QRICH1 RRS1 SET NSUN2 KLHL14 TRIM28 USP3 MYO1C BRMS1L RPL18 MRPL48 CNBD1 SIPA1 ELOB MND1 FXR1 KRT5 EXOSC6 MTHFD1 UBTF CD59 MTG1 RBBP4 LDHA PELO NOLC1 PON2 SDF2 TRAP1 NOL12 ZNF451 ERI3 DCTN2 AFAP1 TRIM32 PSPC1 ANXA1 SF3B5 LANCL2 SGO2 TUBGCP5 ACTG1 MRPS30 MFAP2 TMED7 MYO3B MTCL1 SLC12A7 RIF1 COLGALT1 TSR1 TAF6 MAGEB3 SEPSECS GEMIN2 IPPK SVOPL HEATR1 PLK1 BYSL ADNP SENP3 SSR3 ETFB RPL24 ZNF335 HMGCS1 FTSJ1 SLC30A5 SRPK1 DDX1 LPCAT4 EHMT2 LUC7L2 TSG101 TRIM2 NOL9 PBRM1 CHD2 ENY2 SMARCC1 RFC5 EXOSC4 PLRG1 GATAD2B CDCA2 S100A8 RPL23A TUBB2A SAFB2 PPP1R10 SLC39A6 MYOF DARS1 SDF2L1 ABHD15 MTDH LYAR MRPS18B RBBP5 ILF3 TIMM8A UBA1 DDX41 OBI1 TMEM131 KRT4 UPF1 ZNF239 POP1 UBN2 SPOUT1 DNAAF5 CDHR3 SUZ12 RARS1 DHX38 RBM7 RPL11 ANP32A PDCD2L CFAP20 RAI1 PPIA HCFC1 NUP155 FAM174A POP7 SERPINH1 GGCX RAMAC BCLAF1 TAF6L COMT RCC1 SPTLC1 YTHDC2 WDR12 STAT1 DCUN1D5 NSD2 CS MCM7 MPG ZNF638 DDB2 ARG1 FUS RNF2
